Gene lists read by software from the paper's tables and supplementary files (Rummagene). Names were converted to human gene symbols, whatever the organism studied; row order is not kept.

Genes (11): CAT, CYP11A1, CYP24A1, CYP27B1, CYP2R1, CYP3A4, PDIA3, RPL37A, SOD1, SOD2, VDR
Column: ijo-54-04-1481.nxml--Gene
Caption: h. The qPCR reaction comprised 1 µl cDNA and 150 nM of each primer (**Table I**)  Primer sequencesRPL37ASOD1SOD2CATVDRPDIA3CYP2R1CYP3A4CYP27B1CYP24A1CYP11A1

Paper: PMC6411347
